Paper: PMC9217972
Source: Rummagene, which extracts columns of genes from supplementary tables. Genes are given as human symbols even where the study used another organism, and not in the table's order.

Column: 42003_2022_3560_MOESM3_ESM.txt--Signature
Caption: Supplementary Data 2
Genes (18): RPS26 FAU RPS29 RPS5 RPS18 RPS20 RPS13 RPS19 RPS16 RPS28 RPS23 RPS27 PSMD1 RPS15 RPS25 RPS21 RPS24 RPS17
